Paper: PMC6836493
Gene lists read by software from the paper's tables and supplementary files (Rummagene). Names were converted to human gene symbols, whatever the organism studied; row order is not kept.

Column: 12984_2019_Article_613.nxml--Subjects
Caption: Table **2**  Demographic summary of subjects, group 1 gathers 8 drivers (D1 to D8) assessed in a lab environment and group 2 gathers 5 drivers (D9 to D13) recruited in a rehabilitation center and are assessed on their own EPW. The drivers are either novices, or experts or novices with Cognitive Impairment (CI)D1D2D3D4D5D6D7D8D9D10D11D12D13
Genes (7): CENPX DIO3 ACKR2 USE1 UBA7 DIO2 MAB21L3
